Paper: PMC7895828
Gene lists read by software from the paper's tables and supplementary files (Rummagene). Names were converted to human gene symbols, whatever the organism studied; row order is not kept.

Column: 41419_2021_3488_MOESM3_ESM.xlsx-Sheet1-Supplementary_Table_3_List_of_deregulated_genes_in_c-MYC_altered_human_HCC_from_TCGA_LIHC_dataset
Caption: 2198 genes whose expression levels were deregulated in HCCs harboring c-MYC amplification (Supplementary Table **3**)  Supplementary Table 3
Genes (2038): ZDHHC6, FARSB, L2HGDH, GTF3A, PLEKHF2, DDX3X, USH2A, PRDX1, DNAJC27, TCF25, TRIM33, SNRPC, ARPP21, SLTM, RPS3, LRRC14, DLG1, ZFP14, SRP14, LRRTM2, PSD3, SHISA5, UBXN11, FBXL6, SENP2, ITPA, STX17, SON, MBIP, CBY1, MXD1, LYZ, TAGLN2, ADGRA3, BCS1L, MED1, EEF1B2, SLC5A11, RALGPS1, BABAM2, KCNJ3, CSKMT, KDM5C, USP28, ZBTB3, FGF5, CRY1, PCDHB2, EIF4EBP3, GSK3B, ZNF696, FNIP2, N4BP2, FAM234B, KIAA1328, SPATA2L, CMYA5, SVBP, NAPRT, PSENEN, PLCXD2, DAP, RPS12, BCAP31, SVOP, PRR5, SPIN1, SAP130, IFRD2, SUN1, DNAJC13, ANKRD13B, LNP1, TONSL, RIOX2, EBPL, ST6GALNAC4, PHF2, CRY2, NUMA1, PALS1, ERCC4, POFUT1, PABPC4, PSMA5, RPUSD3, ARG2, AZI2, PABPC3, OLA1, PER2, ZNF609, CCDC85B, SHF, CCDC82, RASSF1, PDCL3, MSL2, UBE3B, ZKSCAN4, ASB7, EDRF1, OSGIN2, NIM1K, RBM22, KLHL20, SPAG1, XG, BOD1L1, ZHX1, NBPF11, ACTBL2, RINT1, ETV3, TMX4, CYP7B1, EMX1, DENND4C, YARS1, TTC33, COMTD1, SYF2, CTSC, RBM19, G6PD, NDUFAF2, RPS8, SYNJ1, ZNF34, PPP4R3A, AKAP13, NDUFB9, SMARCAD1, ZFYVE19, SEC24A, ATP6V1C1, SAXO6, HSP90AB1, NTPCR, CEP152, TTC17, GASK1A, EXOC6B, AMDHD2, CYP2A13, NOP56, RPS20, NR3C2, FAN1, CREB3L2, DCAF1, LYSMD3, XPOT, MIER3, PDRG1, NFYB, TNRC6C, MAGEB6, XPO1, NDUFAF6, RBFA, SCYL2, KANK2, COG4, TRMT61A, ERCC6, GRWD1, MRTO4, ZNF654, DEPDC5, SNX13, GOLGA1, BTF3, PES1, UBE3A, MAP3K2, ANKIB1, ZC3H14, RTTN, CCDC91, PRMT9, UQCRB, PLEKHA7, CGGBP1, DAB1, UPRT, PA2G4, SNX4, CDPF1, SGCG, NUCKS1, RPL7, PDCD6, ZNF581, NPW, GPR75, PKN2, CAPNS1, PARG, TBC1D31, DDX28, ALDH3A1, SNX19, PADI3, USP16, CCDC17, CTU2, LSM4, TRIM37, XTBD1, YLPM1, RBL1, ABHD12B, SLF1, SMARCA2, KCNH6, UBR5, SRRD, EIF6, EXOSC4, TMED4, RRS1, NT5C1B, EDEM3, TAF1D, PCBP4, TASOR, CLMN, NMB, ZNF680, TNS1, AUTS2, ZNF791, ZSCAN21, ILKAP, RANBP9, RC3H2, TUSC2, PRKAR1B, NIPBL, MRPS18B, CDC123, SRPRB, CD320, WBP11, DENND5B, POLR2H, ZFAT, NUP58, BCL7C, GOLGB1, PCYOX1, HSBP1, ARFGEF2, ZNF107, PCDHGB3, PBRM1, WFIKKN1, KCNJ13, SSTR1, GSTA3, HRAS, MICAL2, DNAJB5, IER5L, CEP350, LNX1, RMC1, CD82, GLCCI1, EFCAB13, ZNF561, POT1, SPP1, DTYMK, RRM1, PALM2AKAP2, RGS14, PPA1, MCAT, SMO, TWNK, CLIC5, SHPRH, CCDC88B, FBXO34, CD2BP2, TOR1AIP2, RNF25, HRCT1, RPS4Y1, DBP, SYNM, MRPS17, ZNF765, ORMDL2, ZNF615, SMC1A, OPRPN, KRT18, NOP16, RPL36, ZFAND1, IL5RA, CEMP1, IGFBP2, PPP2R1A, BLTP1, TBCEL, DPF3, INHBA, ZNF527, DYRK1A, DPH2, TFPI, GNA13, COPS5, SLC38A10, SOS1, COX6C, ATP11C, RNF169, BTAF1, PCDHGA2, BRWD1, RNF168, SELENOW, NHLRC3, CCDC177, TOPORS, SLC22A2, AKR1B15, IL32, FAM91A1, COQ4, TM4SF1, PPP2R5E, MINDY2, TMEM40, HSPB1, RNF213, GLI4, TAF9B, CTDSPL2, FBXL15, GDPD4, HEATR5A, RTL9, VIL1, FBF1, ANKRD12, EIF4E3, BTBD8, PPIB, COPZ1, ITGA1, CHRND, NLN, UBE2F, AHCYL2, EEF1A1, WDR4, PROKR1, RAPGEF6, GPRASP2, NDUFB3, ERN1, GEN1, ACKR4, CAPN10, FANCM, WDR11, MMUT, KAT7, UNC45A, USP27X, MAPK4, SHARPIN, HERC3, HYPK, ZNF718, MTSS1, IGLON5, ANO3, ATP11B, ZNF91, CPNE7, TAOK3, BROX, NAPEPLD, ARID2, LRTM3, ATF4, CLTRN, AZIN1, ATP6V0B, POLR2F, MAPK6, FKBP1A, ZNF345, GGA1, PPP1R3B, GSS, STAG1, ZNF16, TXNDC16, RPL31, TP53INP2, ZNF181, EHBP1, OCRL, MTM1, ZNF611, ZFAND4, RBM27, USP9X, RAB2A, STAT5B, GPRASP3, VKORC1L1, ZBTB43, NXF2, AKAP1, MYBBP1A, ZNF420, IBTK, RHBDD3, ZNF699, PTDSS2, ZFR, IMPA1, GFRA4, SHE, MACF1, LYPLA2, MICOS10, SNRPG, TAF1L, HTRA2, PLA2G6, KHDRBS3, ALDH6A1, AREL1, VASP, GTF2IRD2B, KRTAP5-6, EMC10, TRIM15, MBTPS2, RHOT1, CAND1, ANO6, CSTF2T, PRKCE, UBXN7, KIAA0930, MAPDA, GNPTAB, PRNP, TXN, PLAC8L1, TPD52, HSCB, SLC35D2, TRAF4, HPS1, IGFALS, RARA, AGL, RNPEPL1, SOS2, MAL2, SQOR, USP42, BPTF, AK4, KLHDC4, P2RX4, UVRAG, RETREG1, GPATCH4, ACSF3, ANKEF1, CAPN12, USP46, EMG1, NAA30, TTBK2, VIRMA, TMA7, NSD3, CLTA, ZHX2, TESK2, GZF1, MIB1, BRPF3, ZSCAN26, VPS28, TERF1, RPL11, MED14, DEK, FAM13B, MRPL52, DDX54, FRYL, CCDC51, PCDHGA9, SNRPD1, SH2B3, RPS11, HNRNPUL2, TTLL13, YOD1, SIKE1, APC, SUMO1, SLC30A6, DIS3L, HSBP1L1, RNASE11, KALRN, ZMYND19, ZNF17, FGF10, SRXN1, NINJ2, NAV3, RBM45, CFAP47, NEK4, GPR101, PRP4K, NBPF14, POLR2G, PPIA, GPCPD1, VWA1, C2CD3, HIPK1, CCDC146, RBBP5, RAPH1, HMGA1, FRAT2, FAM20B, MXD3, PIK3C2A, TRAM1, SYNE3, SCRIB, MTNR1B, TMEM68, LSM2, CDC20B, ANKHD1, ZNF407, RRM2B, RPL41, HDAC11, GTF2IRD2, HSD3B2, KXD1, ZBED1, PURA, KDM4A, RPL27, RPL13A, GOSR1, AADAT, RPS6KC1, LRATD2, KDELR1, CLEC2D, LARGE1, KARS1, ARHGAP21, CYC1, ZNF268, PTRH1, CCDC126, TXNL4A, PRH2, VPS13B, METTL14, CHMP4A, KLHL7, LMBRD2, CATSPERQ, PBX3, CPSF1, AKAP5, NHEJ1, ABHD5, KMT2C, YES1, INHBE, CALCOCO1, DCBLD2, HERC2, PGAP1, RPS5, ID1, GPX2, SLC2A13, RALGAPA2, BOP1, PKIB, MYMK, CLN6, PTGES2, NRBP2, EPM2A, TMSB10, UBN2, GPR45, YDJC, MRPL44, TMEM64, PRRG4, B4GALT7, RPL29, KRABD2, ZRANB1, CEP128, SLC27A4, POFUT4, BANF1, ASCL1, PRKCA, LOX, PURB, RHOA, KRT24, NQO1, GRM1, RPP25L, FGFR4, LMOD2, GCC1, DOCK5, ZNF318, PRPF8, CISD1, SBF2, GRINA, BCL2L11, TTPAL, GFUS, ZNF429, MTMR4, TIMELESS, UHMK1, RSBN1L, EIF3CL, MANBAL, THOC5, RRP9, TMEM161B, PARVB, PCGF5, PI4K2B, PUF60, SURF2, BRIP1, ZNF585B, ZSCAN22, HYCC2, PTK2, PALB2, B9D1, ZNF136, ZNRF2, LMTK2, DICER1, RHPN1, CCDC124, KDM4B, PLCL2, REST, DRC4, SPIN3, ERO1B, MRPS11, HERC1, LIN52, ROS1, CCDC127, SIRT1, SLC6A1, RABGGTB, PCDHB13, SLC25A32, TIGD5, ZNF593, ZFPM1, GTF2H5, CDKN1B, DGUOK, IPO9, SMC6, CHCHD7, TNIK, GHR, SNRPD2, PTRH2, ZNF689, MARF1, MADD, NOC2L, SCN8A, AHSA1, UTP23, TSPAN4, TMEM106B, CPEB2, IQSEC3, LRRC69, TAOK1, CELSR2, FBXW7, SFT2D2, RFC5, MTDH, FAM111A, PAXX, OLFML1, GGTLC2, ZNF322, TRHDE, RPS19, NPAT, UBAC2, YME1L1, ATF7IP, EIF3J, SLC25A39, ZBTB21, STAG2, DHX40, NDRG1, REV3L, TRAP1, PPARGC1A, EPB41L5, OSBPL11, DVL1, AVPR1A, NWD2, RPL30, CHRAC1, PGLS, MORC3, ZFYVE26, KCTD20, MRPL13, URM1, EIF2B4, AKR1C1, RNASEK, SIK2, APRT, COMT, PDE6C, CFAP91, RECQL4, ZNF385B, SPACA9, ENY2, TXNDC9, RBM23, PDZD8, ZNF836, TXNRD1, CD151, RHOBTB2, FOXO4, TINAG, PERP, TMEM250, PCDHAC1, RNF139, ZNF41, ARL13B, LSM14B, RNF7, GAST, LTN1, NUDC, RSF1, RAD21, PPM1A, PCDHB11, TAB2, RPL34, FBXO40, MFSD2B, ADAMTSL4, INHBC, HSPA4, SLC35A3, SERTAD2, KLF3, SLC22A12, IFITM2, EIPR1, RFT1, THAP4, ZNF223, EPG5, GPATCH8, TAF1, ZNF493, TBK1, EXOSC5, MED22, KIFC2, PDF, POLR1C, NHP2, OPA1, TBC1D23, SMYD5, ZFX, H1-7, TIMM13, SQLE, MRAP, SHANK2, ATP6V1H, KL, FAM217A, SLC25A3, KLF11, POMP, MTMR9, COA4, PPIAL4C, WDR83OS, ZC3H6, PPIP5K2, G6PC2, MED13L, ETFB, MAP3K5, COLGALT1, RPS2, MROH6, KYNU, PFDN4, DNAJC25-GNG10, CHMP1A, LANCL2, TMEM70, RYBP, TSNARE1, NAT14, SLC35A5, SORBS2, DHFR, SIGIRR, FHL3, TRMT10C, KMT2D, SLC39A8, MIA3, RPS10, RPL8, ATAD2, SNTB1, ATRN, MRPS27, LAPTM4B, MED12, ZNF502, PCDHB8, GPR37, RPL23, SRM, TSPO2, PTDSS1, CCT5, ICE2, HTATIP2, MRPS25, HINT1, CYP20A1, CMKLR2, VDAC1, PIP4P2, DCP1B, KIF13A, GPR150, CLGN, MACROD2, SNRPD3, NAA10, AMOTL1, KIF3B, GAL, PSMG4, TCF12, SNRK, DPM2, SSUH2, SESN3, TMEM184C, UTP4, BTBD6, ZNF317, DLGAP3, TRABD, TMEM74B, HM13, PRMT7, OSBPL8, EIF3D, RAB2B, YIF1A, ATF6, PCNX1, NUTF2, PEX2, ZNF350, POM121, GLOD5, STX10, TUFM, MAN1A2, NBPF6, PHF3, PPP1R14B, NOP58, NACA, CNPPD1, ZNF616, LOXL4, CELF1, SCO2, HFE, R3HDM4, DENND2C, HNRNPUL1, TXNRD2, ZKSCAN8, EMSY, FUT6, CCT7, LTBR, PROP1, DAAM1, STOML1, WDR12, P2RX3, PATL1, SUZ12, ADAM30, CHD6, HIPK3, ZBTB14, BAG5, CMSS1, ATP6V0E1, DDR2, HMX3, SEC22B, LATS1, MED30, PUSL1, TP53INP1, CNNM2, EBNA1BP2, MTERF3, MPL, CPNE3, JRK, SLC25A34, PJA2, NLE1, NME1, MRPL37, GDAP2, DIO2, RIPOR3, TIMM8B, ATIC, JAGN1, EBAG9, TRIQK, TMEM150A, ZNF707, TNRC6B, NOB1, PCDHGB6, GNL3, TRUB2, VAMP5, ATAD3B, LRRC24, RPL18A, MAN1B1, OR4N4, PPP1R16A, DENND2B, PPP1R35, SNED1, ZNF546, ZNF674, MPDZ, RPS6KA5, PMS2, ATRX, ARPC3, PLEC, HSPD1, SOSTDC1, TFCP2, SLC7A2, POLR1H, CEP97, METAP1D, HMOX2, KIAA1958, LMLN, OGDH, ING1, SURF6, ADSS1, BMPR2, YBX1, ATXN7, TATDN1, RUVBL2, YY2, SCAI, PHACTR4, UGT1A6, E2F7, SACK1H, RPS9, ABCA5, IFITM3, INO80E, ELOC, PCDHB16, SP4, NHLRC2, POLD3, HGH1, LYPD6, ME1, EXOSC7, SCAF11, ADRA1A, RNF111, POP1, HBQ1, RPS14, EFCAB14, MBL2, EEA1, RPLP1, EIF3H, EGFR, RNF41, RPL26L1, TOMM6, PRH1, BTBD7, RPSA, ZFYVE16, ITGB3, KLHL28, TNKS2, KDM5A, KIDINS220, ARHGEF9, PHF5A, LCOR, SPAG9, PRELID1, RACK1, DNAJC14, DCAF5, SMYD4, GPR88, ZNF713, PPIAL4G, TCEANC, MRPL10, ZNF175, PCDHGA1, TMEM219, NFIC, SLC13A5, ZP3, TYRP1, TAPT1, TBC1D22A, MAN2B2, MTFR1, DCUN1D1, NUCLEOLIN, PPP4C, MEP1B, RPS18, CREBZF, TRMT2A, NTMT1, ATP10D, JAKMIP2, RIC1, EXT1, COL4A4, MGAT2, LAMTOR5, DDHD1, RPL35, VAMP8, RABEPK, ZIC1, ZNF425, ZNF721, TMEM260, MPV17, CENPC, RRAGB, CLEC18A, ATXN1, EIF5A, SMIM20, HAUS6, LGALS9B, RPL22, OPLAH, TOMM34, ASAP1, TMEM147, ZNF585A, PUS7L, ZNF518A, PRAMEF9, HIVEP1, ZNF800, SLC25A40, PIK3R4, PCDHB9, WASHC5, RELN, JMY, ZNF138, TUBA1C, MRPL24, NCAM2, FIGNL1, MRM1, TRIM55, CDK10, RPL14, BMERB1, ICE1, SPR, LENG9, STEAP1, GSAP, ZFP41, POLE2, NIP7, NME1-NME2, PTAR1, INTS8, DPY19L1, MRPS28, DAPL1, LYN, LRRK2, RPL5, NAT9, RHOBTB3, ANKRD34C, PSMB5, SSBP4, APPBP2, DRAP1, PDE12, GOLGA4, LGALS1, ZFYVE1, GMCL1, CRYAB, DNAH11, TRIM50, NR3C1, ERP29, FBXO48, CSTA, ZNF148, IL15RA, RBAK, TAS2R50, STK16, RPL39, SERINC3, PCDHGA11, NOL4, ASXL3, TSPO, VARS1, TOPBP1, PABPC1, ABLIM3, MZT2A, TADA2B, ZNF655, ANGPTL7, NRG4, CCSAP, POLR2K, CWF19L2, RRP12, PTPRJ, DPY19L4, RPL19, MYL12B, HHAT, PIR, ELOVL3, ABRAXAS2, SPCS1, KLHL11, KDM4D, GABRR3, CEP295, TRIM54, DECR1, RPL24, ZNF182, DNAJB2, PPM1D, SECISBP2L, ZNF573, CBLL1, GLYATL3, FAM47C, ZKSCAN1, SMG5, ILDR2, TRAPPC1, AP1M2, CKLF, CGREF1, LY6E, CNST, CAPRIN2, LAMTOR4, LRIG1, TSPYL4, SLC30A9, ZNF250, TRIB1, LEMD3, DCUN1D2, RSL1D1, ASPA, TSPAN17, COMMD6, ZNF747, XRN1, NLRP14, BZW2, GALNT11, FCSK, ERC1, LRP6, SSB, MYL12A, FTL, ZNF595, TRIM74, AASS, POGZ, UCHL3, ATP6V1E1, AMY2B, PTPRA, GSDMD, MAMLD1, PHF20L1, ADNP, ANXA11, SH2D6, CCT4, ENKD1, HSPE1, ZNF35, POLR3H, AKR1B10, ZNF619, PABIR3, USP38, RPL28, MFSD11, ERBIN, FAU, DCLRE1A, CMTM7, TEX2, GPATCH1, ZNF627, ADIPOR2, CDK13, ASB8, GARNL3, GAB2, HECTD4, GUK1, EIF5AL1, PCSK1N, SLC5A7, ZNF510, TRAPPC4, ENTR1, PTPN21, SEC61B, TRAPPC2L, SLC35H1, TOP1MT, FEM1B, HINT3, ZMYND11, AP4E1, MRPS9, CGNL1, TXNL4B, NIPSNAP1, ZDHHC17, BRD10, MAF1, CYP2U1, ZNF12, CCT2, PTPA, ZNF517, RMDN1, PPP1R15B, GGT1, TMEM222, OXLD1, MYO18A, EP300, IREB2, HLTF, PICALM, BAMBI, PNPLA8, CEP120, AGAP3, PHLDA2, STRIP2, THAP10, ZNF501, TOGARAM1, RPS29, ARPC4, ADNP2, KCNF1, ZNF460, TNKS, KRTAP10-6, RPS23, NKX1-2, KMT2E, KLF16, EIF2AK3, ZNF644, CLIC1, SLC12A6, CCT3, NR1D2, KRT8, ZNF367, TOB2, NXT2, NUAK1, SIPA1L1, ASIC5, TRNP1, MON2, NME2, NBN, ZNF7, BAG4, RPL38, EPC1, ASAH2, RPS3A, NUDCD1, C1QL1, DTWD2, ZKSCAN5, PCDHGC4, GCK, IPO4, OPHN1, DCUN1D3, ZDHHC20, RALGAPB, HELZ, NBPF9, RHOXF2B, THAP6, DPP8, STIM2, PPFIA1, CAMK2D, PCDHB1, STK31, KRR1, TUBGCP5, B4GALT2, HPS5, ZNF92, ZNF649, IGF2R, ZMAT5, EIF4G2, IFT20, DALRD3, YWHAZ, FLOT2, SPHK2, SENP1, SIX1, SDCBP, USP47, KNL1, SLC9C2, RIPK2, PGAM1, CAPS2, UBE2W, RAD54L2, RUVBL1, TRMT2B, APOOL, VSIG10L, FOXN4, FEM1C, PTGFR, ZSWIM8, THUMPD1, FBXO32, RTKN, CABLES2, RPL23A, SEC23A, LRIG2, ZNF354C, LYPLA1, MZT2B, FICD, TRIM16, RAB30, TRPM4, FGD4, JPT1, DUS2, CCDC186, MVD, PRKAG2, RPL3, NF1, LTBP1, HIGD1C, UCK2, PLEKHD1, SCUBE3, RAB28, NR2C2AP, TBC1D19, ZNHIT2, CCNT1, GREB1L, ANKRD26, RPS15A, ATG7, AKAP6, TMTC3, PXK, EFR3A, RARS1, PYCR3, BAZ1B, YBEY, STAU2, JMJD1C, ADCK5, MAMDC4, LACTB2, GRIN2C, EMC2, AKAP9, RANBP6, UBALD2, TPT1, ARPC1B, MIF, SLC9A6, TRIP11, BDP1, COX11, MAPK12, BBS10, RAB11FIP2, ARID1A, CFAP299, B3GAT3, UBR7, SUSD3, NT5C, ZNF251, ZNF432, C9, GPAA1, METTL1, GXYLT1, ALG10, SEC14L3, ZNF225, AFF1, DDI2, RPL13, RPL27A, ZNF81, SLC35B4, PTPN11, REEP5, ZNF708, SIK1, RBMY1F, PIEZO2, KRTAP7-1, BTN3A3, ERCC6L2, ESYT2, EFR3B, ZNF678, CIAO2B, WNT9B, ZC3H3, BLTP3B, TNNI3, ZNF281, DMXL1, BYSL, FAABTP, RPS17, FNDC5, TRIM46, IL21, RAD17, CALD1, HLCS, DESI1, ASPH, ZNF579, STRN, RREB1, REXO4, DSCC1, SYNRG, CEP70, MASP1, FBXW10, TRAPPC11, DMXL2, DGAT1, DIDO1, ARID4A, NIPAL1, TRAPPC10, CFL1, RASA2, TYW1, PIK3R1, STK3, IPMK, NFATC2, CPLX2, DERL1, WWP1, WNK3, NCAPG2, TLE6, TMEM120B, DNALI1, BMAL1, CEP44, EXOC2, UBD, ANKRD28, LIN7C, SLC26A7, RAN, SSX5, ZNF735, ADAMTS18, SNRNP48, PER3, FBXO9, HNRNPCL1, NLGN4X, OTUD6B, DEF8, RPS19BP1, ASB11, RPRD2, DNAJC16, TMEM65, TNIP1, ZNF426, RPL6, ZNF248, RRP7A, NAP1L5, LIPG, CHMP4C, G0S2, GRK6, UROD, ZBTB8A, KIF9, TRIM2, SCAPER, WBP1L, NPM1, MAGIX, ROBO3, CCDC134, ZNF100, USP15, KCNC1, ADPRS, SLC5A3, NOP2, DLGAP2, INSL6, PCDHAC2, THAP12, MSH6, TMEM69, TFAP4, MYNN, TYW2, NECAP1, AKT3, SLC30A4, EEF2KMT, NOP10, SNX16, ZNF641, PUS1, CKAP5, PFN1, RAB22A, SPRR2G, DAD1, PRDX4, TRNAU1AP, DCAF13, ZNF528, MPHOSPH9, ABHD15, THAP5, ZNF507, MUTYH, POM121C, ZNF571, HIP1, AP5M1, RCN1, PLEKHA4, TRAPPC6B, ARID4B, ZFP91, EXOC5, DRG2, KMT5B, LCN2, UEVLD, DST, KLHL8, ARHGEF16, RPS27A, TINF2, KCNN2, IPO8, PLAGL2, RPS15, SLC33A2, FKBP4, SLC52A2, PSMB2, FAT3, RPLP2, CNNM3, SLC49A4, SEC61A2, RPSA2, NAALAD2, ALG3, ACACB, MRPL14, SEMA5A, IMP4, DNAJC17, COPS9, CNDP1, SHOC2, RPL10A, EEF1D, CPOX, ZNF461, NIFK, MED13, TMEM208, RPL18, GAB1, AADACL3, ARHGAP5, DYNLL2, EIF3E, GEMIN6, SF3B6, UBA52, RPS6, MIOS, E2F5, USP8, PCDHGA3, ZNF841, AQP11, REV1, APPL2, TBC1D8B, MCMDC2, PSMD14, SYT2, PARP10, RRP1, CIB1, DRC1, ZNF180, RPL26, TMEM131L, ATP6V1C2, BMI1, TCAP, CLNS1A, ATF5, EXOC8, DPH5, GALNT1, KRTCAP2, MTMR6, CASP8AP2, GTF2A1, NSMCE1, NIN, LPO, CCDC163, NOTCH2, RPL22L1, NBL1, ZNF275, ZNF583, MBTD1, PHB1, ENPP4, PEPD, TWF2, SLAIN2, SLMAP, PROK1, TRAF6, AGO2, ANXA2, RPL36A, SP2, TRAPPC9, ARHGAP39, KAT6B, ADAMTSL3, CCDC12, PPAN, RPL12, SNAPC2, SYS1, TMEM131, ZNF253, EEF1G, CCSER2, INTS2, GGTLC1, SIRT6, S100PBP, RPL32, UBE2E2, NCOA1, ZNF45, ZNF311, RPL37A, RPL37, RPS24, MRPS2, OST4, HECTD1, RTN2, ELF2, MFSD12, ARPC5L, TOMM5, SUGT1, ARCN1, ZSCAN12, PCDHGA6, CTU1, CDIPT, PCF11, DLD, DENND6B, BIRC6, PRAC1, PLEKHA5, ZNF230, POLE4, H3-4, PSMA3, CAPN7, ANKRD46, C1QBP, ZFYVE9, GALC, PCDHB14, GARRE1, ZNF75D, HSF1, RPL4, DNAJC15, EXOSC2, TNFAIP1, ABHD18, NEK1, TEAD1, GPR137C, MCTP1, AKR1C4, SFXN4, ST3GAL4, MSH3, PMPCA, LRRC75B, HACE1, SSNA1, TOMM22, TBX15, TMEM170B, COMMD5, SATB2, SYNJ2, ZNF706, DHX29, DNAH10, ATG2B, APBA1, FMR1, ZXDA, SERF2, ZNF485, NXF2B, ZNF417, KIF16B, NEK6, WDR97, DDX56, TRMT1, NSL1, PCDHB12, TRMU, RHOD, CHCHD5, DBT, PLXNC1, CCP110, RBX1, PARP2, STEAP1B, USP37, LYG2, RAI14, SLK, FOXN3, CCDC61, RAPGEF2, GOLGA5, TRMT112, PMM2, RBIS, SCAF8, H2AZ2, MAP2K1, BID, RITA1, TADA3, NCOA6, ABTB1, PIK3C2B, UQCC2, RPS25, DDX46, CCDC158, KCTD15, FBXW2, NBPF10, CDC5L, RPS7, KLHL15, HDHD5, SHC4, CYRIB, INTS11, WDR7, GABPA, UBE2L3, CREBBP, PRR13, CHD8, DNAH5, FAM221A, MLKL, MYH10, MRPL15, SNU13, SLC22A11, GNAQ, ZNF709, ARNT, PROX1, PPCDC, CCDC14, SFN, PEX1, NACA2, SPTY2D1, USP32, PPTC7, NTAQ1, FXN, DIP2C, MIGA1, ADGRE5, ZNF613, DPYD, TENT4A, ZNF524, TULP4, ATOSA, OTX1, PCDHA13, FOXH1, MAN2A1, RPL15, FRMPD1, HIPK2, ZBED5, SYNJ2BP, KRTAP10-4, TLK2, GNRH2, R3HDM2, CEBPD, MROH1, PLCG1, RANGAP1, ENTPD4, PDCD2L, MYLK, MAFB, KDM2B, MYC, RPLP0, PPP1R12B, SKIL, THEM6, CLASP2, EIF4A1, RPL7A, TXN2, TKT, ITCH, TLCD1, IMPDH2, TMEM177, SLC33A1, RPL35A, EDF1, TUBGCP3, FBXW10B, EXOSC6, RNF17, KBTBD4, XRCC6, HDAC10, RPL17, ASH1L, ZNF184, ZFP36L1, ZFTRAF1, PKN1, UBE2V2, ZNF568, ALG10B, JAK2, ATAD2B, MTHFSD, DCAF7, DRC5, NSMCE2, ACAD9, MCM8, CEP192, PRR7, MRPL12, GTF2I, SNX27, COMMD7, POLE
